Paper: PMC11439210
Source: Rummagene, which extracts columns of genes from supplementary tables. Genes are given as human symbols even where the study used another organism, and not in the table's order.

Column: 12864_2024_10834_MOESM7_ESM.xlsx-Sheet1-Nod1; 12864_2024_10834_MOESM7_ESM.xlsx-Sheet2-Nod2
Genes (85): ABCD1 ACAD8 ACTL6B ADGRG2 APOO ARHGAP18 BCAT2 BCL2 BUD23 CAMK1 CDHR5 CDO1 CIB1 CMSS1 CMYA5 CNMD CYP11A1 DHRS12 ECE1 ELOVL4 ELOVL7 EMC7 EPHA3 EREG ESM1 FOXP4 FRMPD4 FST GADD45B GGT5 GHITM GLI3 GNA11 GSTA4 GUCY2C HAPLN3 HERPUD1 HEY2 HPRT1 IL2RB ITGB5 JAK3 MEX3B MFAP5 MFGE8 MFHAS1 MGARP MGST1 MOSPD1 MUC15 NDRG4 NDST3 NDUFA12 NKD1 NUDT14 NUP210 OMD PCCB PCLO PCOLCE2 PGRMC1 PKIA PLEKHB2 PLXNB3 POFUT2 POPDC1 PTCH1 RIMS1 RNH1 SCN3A SEMA3C SGO1 SLC35G1 SPR SUOX SYP TFR2 TIMP2 TKTL1 TMCC3 TMEM259 TMX4 TTYH1 UNC80 WAS
